Source: Rummagene, which extracts columns of genes from supplementary tables. Genes are given as human symbols even where the study used another organism, and not in the table's order.

Genes (7): ACE2 AR ERG ETV5 MX1 TBXT TMPRSS2
Column: 40246_2023_496_MOESM1_ESM.doc-4-Allele_combination_analysis_with_response_n_330_adjusted_by_sex
Caption: cohort (asymptomatic vs severe disease). We found that age has significant values (p < 0.00**1**)  Additional file 1. Supplementray tables and figures

Genes (6): ACE2 AR ERG ETV5 MX1 TMPRSS2
Column: 40246_2023_496_MOESM1_ESM.doc-4-Allele_combination_analysis_with_response_n_330_adjusted_by_sex_1; 40246_2023_Article_496.pdf-7-Gene
Caption: cohort (asymptomatic vs severe disease). We found that age has significant values (p < 0.00**1**)  Additional file 1. Supplementray tables and figures

Paper: PMC10245351
